Paper: PMC7465899
Gene lists read by software from the paper's tables and supplementary files (Rummagene). Names were converted to human gene symbols, whatever the organism studied; row order is not kept.

Column: cancers-12-02248.nxml--Protein_Complex
Caption: All interaction partners of ZEB1 and ZEB2 are summarised in Table 1 and **Table 2**  Summary of known interaction partners of ZEB2CtBP1/2LSD1NuRD complexPC2pCAF/p300SMAD1SMAD2SMAD3SMAD5SMAD8
Genes (6): KDM1A, SMAD1, SMAD2, SMAD3, SMAD5, SMAD9
